Gene lists read by software from the paper's tables and supplementary files (Rummagene). Names were converted to human gene symbols, whatever the organism studied; row order is not kept.

Genes (7): CD3D, NCOR2, CD52, NKG7, CD3G, GZMA, GNLY
Column: 12885_2024_12285_MOESM1_ESM.pdf-23-TRBC2

Paper: PMC11071264
